Source: Rummagene, which extracts columns of genes from supplementary tables. Genes are given as human symbols even where the study used another organism, and not in the table's order.

Genes (5): GNAT2, RHO, GRM6, GLUL, THY1
Column: fnins-10-00551.nxml--Unnamed_0
Caption: the Ruby+ and GFP+ cell populations from each anatomical region are presented in Table **3**  Fold enrichment of various genes in Ruby+ and GFP+ cell populations relative to un-labeled cells from same regionTargetTHY1RHOGNAT2GLULGRM6

Paper: PMC5131003
